Gene lists read by software from the paper's tables and supplementary files (Rummagene). Names were converted to human gene symbols, whatever the organism studied; row order is not kept.

Genes (1735): FARP2, LAD1, ZNF852, HR, CAMTA2, RHOBTB3, CCDC171, ST6GALNAC6, SLC35A3, THOC5, RAB40B, PSMG4, ZMYM1, ZBTB37, ASCC1, FITM2, DNAH9, RUSC2, UBE2G1, DTX2, UVRAG, CDR2L, ZNF485, ELMOD1, MAPK14, ARHGAP35, SNAPC1, CELSR2, TBX20, FOXO3, SLC35F5, PNOC, SMAGP, PRR14L, MIGA1, ARHGAP26, EBF3, GMEB2, VN1R1, ZNF599, SPRY1, TIGD5, CRHR2, KCTD20, SLC66A1, ADM2, HES2, NPEPPS, PCNX2, PNPT1, ADAMTS17, CDC34, RPS14, TMEM106B, ENPP5, CNTNAP5, UTP23, RPL34, CD84, ZNF562, ZNF19, STC2, GRIK4, NPY4R, SGO1, FOXRED2, C11orf24, DNAJC19, KIAA0930, ZNF461, MCRIP2, PTCH2, PGAM1, SLC25A33, IRF1, COL4A4, GTF3C6, ZNF556, FHDC1, NRBP2, KIF1C, TFCP2L1, LILRA6, DMAC2L, HRCT1, LETMD1, ERVV-1, ZNF549, TRIP13, OSBPL7, ERAP2, ZNF430, CSNK1G1, C11orf58, SLC29A4, AQR, IL18BP, RACK1, IPPK, TTC9, HMG20A, MIOX, SRCAP, GSC2, ANKS4B, CCL25, EXOSC2, SPPL2A, HTN3, MRPS30, ATF6, SNPH, DPP9, CDK15, CCDC90B, GABRA3, TIMM10, NOP14, SMCR8, CCDC149, NANOS1, OIP5, SHISA9, PTCD1, GPR161, ZNF250, APOL1, CRISPLD2, TTYH3, SCIMP, VPS13D, ZNF517, MAPT, FADS2, METTL2A, ACACB, ZNF623, MEMO1, PITPNM2, PAQR7, KIF26B, NME1-NME2, STARD5, SELENOO, RIMS4, ZNF141, COQ8B, MSRB1, SHISA7, VAPB, ATG9A, RPRD1A, NICN1, ZBTB6, PRAP1, WNK2, ACSL6, RASL10B, RINL, ZNF816, SGK3, GRK3, DYNLRB1, ZNF573, SH2D5, NCBP2, GTPBP10, NUBPL, SULT1C4, MED6, PTPRS, MYPN, SLC43A2, BSN, TNFRSF10A, CYP2F1, MAN1B1, TMEM154, ARK2C, NQO2, CDC42BPG, CMBL, TGOLN2, CEP72, LIMS1, ZNF793, EXOC8, GSK3A, MCAM, USP4, NSUN4, HSPA4L, MFSD2A, ZSCAN2, RANBP3, FANCB, RALY, PTAFR, NDUFA9, ILDR1, ZNF708, CA5B, SPRYD4, MPV17L, CCS, DNAJC21, CCDC134, LAYN, KLHL30, PRP4K, CD82, P4HB, PEX26, AVL9, GOSR1, EIF3F, MYADM, OSCAR, FAM114A1, MAP7D3, FAM234A, AMFR, INPP5B, PRKAR2A, ZNF580, PCDH1, FADS6, LIPH, AHR, ZNF620, UNC5B, BARX1, TECPR1, RPL14, SBNO1, PRR11, VHLL, IL12B, GTF2H2C, PPIH, LINGO3, TLNRD1, DFFA, MASTL, LATS1, NAPA, WDR5B, DNAAF10, APBB3, PRXL2A, AQP2, URM1, CACNB2, KANK4, PPP1R13B, TCAF1, SNRPD3, DENND6A, KLHL3, WDPCP, SWSAP1, ZBTB8B, NKX6-2, KDSR, MBD2, NDRG2, RIPPLY1, NRDE2, TCF23, FKBP14, ZNF169, CCDC106, GET4, CACNG2, NCR3LG1, PNRC1, RBM4B, B3GALT5, A2ML1, KIAA0513, ADGRA2, GRK4, CACYBP, PALM2AKAP2, KAZN, CHDH, MARVELD3, MED7, FBXL2, TMEM98, TRIM66, BKGD, ASTN2, STRN3, WSCD1, TMBIM4, DLG5, RBBP8NL, ZNF511, TPCN2, KIFC3, ZYG11B, CD3D, KCNG1, PRRX2, UBC, PRKN, ANKS1A, LRPAP1, ZNRF1, SMIM22, GFPT1, MPZ, MS4A2, REPIN1, POLR3A, CCNB1IP1, MEX3C, GPX3, TAF1B, KCNQ1, CCDC137, NTMT1, NLN, HAS2, MSRB2, ANKRD13C, HSPA6, AK3, RSPH3, GRB2, ZNF234, IVL, ZNF594, CYTIP, DPP8, RHOH, SLC7A1, NME6, MSH3, PDGFD, PLA2G5, EMC7, TM4SF5, ALDH5A1, ZNF843, ZNF607, FXYD7, NOS1AP, DRAXIN, IFT140, RPL37, ANGEL1, CDH5, HDAC4, MEA1, ABL2, IRAK4, KLHL5, PHOX2A, TTC9C, ZNF101, GFM1, USP1, ENTREP1, SPPL3, PRMT6, FAM89A, IBA57, SSR3, XPNPEP3, NOTUM, UNC13A, ACAD9, IRF8, PIK3CA, ST13, PLAGL2, S100A16, IL1R1, ATP5MC1, EFNA2, ZCCHC24, GDPD1, TRIM33, GPR155, NFASC, RAD51D, PRRG4, CFAP298, DSEL, DNAJB4, YARS2, SIRPA, PEX19, S1PR2, GPR25, TRDN, HSH2D, SLCO1B3, MKNK1, LDLR, INKA2, FANCA, ZNF264, DUSP5, B3GALT6, WEE1, COL23A1, ALDH3B1, FTL, C21orf58, NUCB1, LRRC56, SATB2, PARVB, OSM, GDPGP1, MTA3, RBBP5, ZNF132, PLIN3, SMG6, NDUFA5, UROS, XPC, TMEM150C, DAPK1, NR2F6, CIAO1, C8orf44-SGK3, ERGIC1, SNTN, MMP15, RAPGEF3, RAP1GAP2, CORO2A, EFCAB6, DPYSL5, CUEDC1, TAB1, BMPR1B, SRSF3, TEDDM1, IFT38, ROBO4, ING5, PLEC, CHRNA5, CDK5R2, IFT22, SNRNP48, GFRA1, KREMEN1, COA8, RABAC1, MTG2, ATP1B3, KIF4A, ADH5, PGR, CCDC93, CMKLR2, GRM4, LRATD2, LRRC58, MMACHC, GPRIN1, PCSK9, EFHD1, COLQ, RAB4A, PDE7B, ZKSCAN1, TIGAR, ZBED8, KHNYN, ZYG11A, KCNK3, MED16, SACK1D, DSG3, MLLT1, IPO9, ESS2, SENP8, KIFC2, HSPA1B, TIMM29, SEMA3E, KIF6, NSD2, CYB561, POC1A, CENPM, SETD3, RASSF9, C15orf40, PRIM1, NOM1, TRIM72, METTL21A, ZNF667, PRR15L, SHROOM2, FOXJ2, TREML2, PARP8, VWA5B1, IGF2, FUNDC2, SNX29, KSR2, TMEM120B, ELK1, HDAC2, HS3ST3B1, SFT2D2, ZSWIM1, TIMM22, DENND5B, SLC8A2, RWDD1, RAB11FIP1, SLC1A2, SMYD4, CFAP300, MLLT6, RNF216, BMPR2, SRSF9, IDS, METAP2, NUP155, MAGT1, PBXIP1, ZNF384, KBTBD6, SLC4A5, FFAR4, TPMT, IFT56, KY, TRAF1, FAIM2, SLC39A14, ORMDL2, SPTBN2, MAPKAPK2, FAHD1, NFIC, FBXL18, DUSP22, PTRHD1, CTDSP2, RPTOR, CNKSR3, SLC16A13, VPS4A, TRMT9B, BCAP29, SLC35F6, ATCAY, BRMS1L, ZNF207, ZBED1, GPT2, PDE3A, ABHD2, GOLGA3, ZNF417, TEX261, PAX2, KATNAL1, GTPBP4, NPR1, CORO2B, TMEM259, HSCB, CSK, FKTN, SEC14L6, ARHGAP32, FHL5, EPHA4, CSTB, LDOC1, RPS6KA6, MSC, IRGQ, GRAP2, SERF2, ADAT1, STX6, SOX13, ZNF69, ZNF154, CBS, KLHL6, ERCC6L2, BACE2, BCL7B, CD96, KLHL38, NCLN, WNT3A, DZANK1, HELLS, BORCS7, FZD7, SLC31A1, FOXC1, IQSEC2, RC3H2, EMC3, LRFN3, KLF7, MOCOS, KNOP1, DDI2, UTP6, TMC7, SLC47A1, MIEF1, PIGO, SELPLG, APOBEC3F, MARCKSL1, EHD1, RAX2, INPP4A, CLIP4, ZNF677, FBXO48, SMDT1, TSR1, NCBP3, RAB3B, RBM19, SORT1, CES4A, TBCD, CYCS, ROMO1, DLX2, RAD23B, GLB1L, SLC7A3, TTPAL, NDEL1, SLC12A5, CYB5D1, GAS7, RAB11B, RBSN, VDR, COX6B1, IGSF9B, EFTUD2, CRCP, PAQR4, KLHL26, QRFPR, PANK1, TNFSF4, NEK9, RNF11, SRGAP2, MZB1, CEACAM5, TRIM67, PIWIL2, ALCAM, PCBP3, POU6F1, ANKH, MRPL17, AAK1, FBXO27, OTULIN, GPR173, TFAP2B, GPR3, SRARP, ZNF212, LYPLA1, ACOX3, STK4, HSD17B8, LEP, OLA1, ACTR8, ZNF844, TMEM151A, CEP104, PGLS, ACOT2, NUP43, KIF1B, SEC24D, ERCC4, HEATR5A, APOF, LIM2, SPATS2, INA, C1orf198, CENPW, MBOAT2, MARK2, RPS6KA2, TRIM29, RAD51, LILRB3, TMEM181, KLHL36, ESCO1, ABCB5, CPT1A, NTSR1, SMTNL2, DNM1L, SF3B1, NKX2-2, SLC35B2, DSTYK, IGDCC3, FBXO28, CDCA8, TOR1AIP1, MSH2, B3GNT6, WDR31, MAP4K2, OMD, GCM1, PARL, MCUR1, MYOM2, KCNMB1, PTPN1, TSPAN17, ILF3, ZNF703, NFYB, CENPC, TMEM127, CLDN7, ZNFX1, AKR1D1, PCYT1B, INPP5E, POLR1B, CKAP2L, ADRA2C, CD320, KDELR1, IFFO2, C17orf107, ACTRT3, WNT10B, CDK9, THAP10, PLEKHA2, PSMB2, UGGT1, RBM28, PPARA, RNF157, ZFPL1, USHBP1, RPS6KA3, SEC14L2, DNAJC14, P2RX5, ZNF85, FOS, POFUT2, ZNF813, ATIC, SPTY2D1, GALM, ZNF747, UBN2, MOB3B, HINFP, RLIM, GAN, ABCF3, ZFP30, KIAA1549, CDIP1, SLC26A2, TBC1D24, SPIB, ASB8, MSANTD3, TMEM184A, PUSL1, REXO1, UGDH, FKBP5, KLK9, NECTIN1, DNAJC27, ZNF383, E2F2, FOXP1, ERVFRD-1, PIK3C2A, ZNF841, LAIR2, STX16, SLC45A4, LARS1, VPS41, FEM1A, PPP2R2D, ICA1L, DLL4, NT5C1A, ANKRD63, P4HA2, AGO2, POLR1A, PLCXD1, CMTR1, PLBD2, POM121, ICMT, DR1, TOMM70, SMO, MYO3B, AP3D1, TANGO2, ORC2, OPHN1, ENTPD4, MLXIP, ZNF527, TACC3, ZNF496, PRR13, ACBD6, TMEM130, LRRC61, MYCBP, KIF14, SCIN, THAP1, PCDHB16, POLR3D, AFG2A, PCGF3, SLC1A5, PRMT8, BLOC1S5, LRMDA, ARFGAP2, FZR1, FOSL2, TMED4, BRIP1, TOR4A, SKP2, G3BP1, SH2D4A, TEF, SLC8A3, DDX19B, XPO4, NPTX2, ANKRD9, PLXNA3, SLC60A1, ZNF845, RPL24, TBC1D20, COX19, BARHL1, RAB29, AKAP6, IER5L, LPAR2, SLC26A4, MTRFR, LTO1, SLAMF6, DCAKD, CCDC30, FLT1, ZNF276, NAA50, KHSRP, ZNF655, SMARCD1, TSPYL5, STAT5B, AGAP1, CCDC9, YIPF4, DDHD2, POU2F2, SSR1, KCNK6, CYP2B6, AKAP13, SPSB1, API5, TRIM56, AICDA, MECP2, WDR73, SRSF10, IDO1, GATA6, NUCLEOLIN, PLXND1, PRKD2, MINAR2, MEIOC, ARHGAP19, BNIP3, RUSC1, C3, PHGDH, ZNF114, GUCA1B, TBC1D15, MUC3A, SDK1, TCHP, FOXK2, SHPK, RGS12, CXXC5, ZNF283, ASRGL1, NAPEPLD, CYP7A1, DENND6B, RGPD8, STAC2, ZNF285, SLC25A39, RITA1, HRK, GABRB2, EXOSC10, KLHL7, RAB3IL1, IL13, PMPCA, C5AR1, CLCN3, CDK20, PIWIL3, HLA-E, TMEM45B, LCAT, PURB, FOXO1, RUNDC1, BET1L, CX3CL1, HIC2, CCR5, ZNF346, TPST2, MFAP2, ZNF70, MTHFR, LRRC27, ZC3H4, CWF19L1, FUT6, ZFHX3, SGTA, OPA3, ZNF281, MEGF9, SCO1, SFPQ, MED17, MACC1, TMEM106A, NIPAL1, SNX9, NUP93, SEMA6C, ESCO2, TNRC6B, PACS1, NFAM1, NRXN1, RO60, CRTAP, VAT1, GPR176, VMAC, CRTAM, SAMD5, FAM9C, NDUFC1, PFAS, SH3PXD2A, MAPK1, TPRG1L, TRIM65, VWA1, NXPE1, ELF5, MRTO4, MCM4, NOD2, GTPBP6, PIK3R2, SV2C, DOK6, NEK8, PPDPF, COL6A1, LHPP, ACTR1A, GTF2H5, ISG20L2, PCLAF, PPP1R3B, WIZ, GBP4, MAGIX, TIA1, RGPD5, VHL, TXNL4A, GPR137B, WIPF2, NUTM2E, NAPB, ZNF584, ZNF730, LEMD2, IGSF6, SCN4B, RNF149, USP54, ALG10, BRD9, NABP1, PRELID2, PRDM16, SYT7, PRKCA, UPK1B, GATAD1, OASL, GPRIN3, SPHK2, SAR1A, CAPRIN1, CITED2, BIVM, CDH4, BBS5, CLSPN, MAML1, ZNF106, LMOD3, FAXC, TFCP2, CHID1, CCDC127, FRRS1L, NCEH1, FOXD3, KIAA1958, HAP1, CLIP2, ITPRIPL1, PANK2, DIO2, GMEB1, FANCM, SSC4D, HCN4, CCT7, WDR37, ZNF189, DTHD1, NCAPG2, INAVA, METTL22, TSTD2, ZNF34, CWC25, TTPA, TRIM73, METTL16, WWC3, GDE1, TYRO3, FHL2, GJA9, KLHDC3, ZNF426, FAM161A, HAND2, NFRKB, HEYL, ZNF440, CD99, MARF1, SNAP29, SERPINE1, TPBGL, LRP3, FAM131B, MAG, LRRC1, GNL3L, SRSF4, KRT72, ZBTB7A, CYB5R3, KLF2, JPH3, TIMP2, RNF170, RAB19, SVOP, STON1, PDE6G, RAB13, STPG1, NLRP9, ZNF431, XTBD1, OXA1L, SCN4A, OTP, TGS1, LSG1, IER2, PHAX, H2AZ2, HBEGF, NUDT3, RNF20, FFAR2, SAMD7, PLEKHB2, PLPBP, SCRT1, ADGRG1, LHX5, NSMCE1, MELK, RFC3, REL, IGFBP4, CAPZB, FAM163B, KRABD2, STRIP2, DLX1, TMEM143, DNAL1, AQP7, RGS11, CHRNA4, PAN2, ABHD15, PDE7A, RSU1, MKNK2, MRPL57, PAFAH2, NCAPD3, TYW5, PSMB9, MMADHC, FCRLB, TNN, TAOK1, PLEKHG4B, MAP3K9, CAND1, PJA2, BRI3BP, SCN2B, CFD, GRIN1, TMEM203, ANKRD62, MFF, JPH2, LILRA1, RPL10A, MAP2K3, STRADA, SLC35E3, MYO9B, EIF3L, DPYSL2, F2R, NME2, ARFIP2, YIF1A, TMUB1, GGT6, EPS8, CC2D1B, BMERB1, REM2, LRRN4CL, C18orf21, EFCAB11, EIF4EBP1, RHOA, STAT3, CDX2, GPR75, KCNJ5, HSDL2, TRIOBP, FHIP2B, ECT2L, XPR1, NEURL1, SLC35B4, PHKG2, CDC42BPA, RBMXL1, GRK5, NIPSNAP3B, TEAD1, LDLRAD1, RTN2, ZNF587, TRPM7, CAPZA2, DHRS13, C2CD4C, ZNF726, TESMIN, ELAPOR1, FBXL22, DNAJC10, MIPOL1, HLA-DOB, CARHSP1, NXF1, BTBD9, ABCC4, LSM10, IL10, LGI3, FAM177A1, HDLBP, ETV7, ZFAND4, CACNG8, LNPK, PRPSAP1, ZNF347, PNPLA5, FDFT1, CLHC1, RNF41, IQCE, HELZ2, FTO, CAV2, FLYWCH2, DHX33, GPC6, MAD2L1, PDCL, C2orf15, L1TD1, ORAI2, KDM5A, PAX1, CACNA1I, LRRC40, PCF11, PTGIS, SHROOM1, ARFGEF3, TRARG1, CUTA, GNE, MAP2K6, TNFSF13, H3C1, MRGPRF, ITPA, PTGDR2, PDGFRA, TRIM58, ANKRD12, STK35, POLR2D, MRPS10, CDS1, CCR7, SMIM15, SNX22, MRPS16, UGT3A1, AP5B1, PHLDA3, MMS19, G6PC1, SPON2, EMP2, WSB1, ARGFX, MARK3, AGO3, MIXL1, CPE, SERPINB7, FOXN4, FKRP, RRAGD, STXBP1, CDIPT, PTMA, MAFK, PCM1, RNF115, ZBTB16, TIGD2, GOLGA7B, MPLKIP, TMEM163, MUS81, LIN28A, SUSD1, SP9, NAV2, TEAD3, RGMA, FKBP15, CASP8, TMCC2, SELENOI, JAK3, FLG2, DDX51, TIPE1, TASL, VGLL2, SIGLEC10, POLD4, BLOC1S6, PTK6, RAVER1, DUSP2, ZFP41, CDC14B, C19orf47, TRIM74, LDHD, GCAT, HSD11B1, AGBL5, DMBX1, LUC7L, TNFSF12-TNFSF13, TMEM267, UGCG, LRP2BP, QNG1, QRSL1, UBXN2A, LILRA2, ADGRA1, GJD3, NLRP10, KANK2, PNMA3, AGMAT, DPY19L4, DUXA, TAF13, IQSEC3, SC5D, PRPF38A, PROSER3, MOB3A, CCDC167, EPHX2, KRT75, SMG1, DHTKD1, SRC, ESRRG, BTN3A2, NAV1, CCDC142, RNF14, CBX8, IL21R, LRRC47, GINS2, IKZF3, UBE2B, SLC2A6, PIP5K1A, MUC20, PAWR, TBXA2R, HGSNAT, CNOT6, SFXN4, MAPDA, C2orf68, GPKOW, CLYBL, SCUBE3, POLH, CCDC6, CHST3, KLHL28, FAM227A, HYPK, OTUD7A, NUP62, TTF2, C1QL1, PTPN14, MAP4K4, HNF4A, NDUFA11, GLIS2, SOX11, MAPK3, PAFAH1B1, PHF20, LMO1, FXN, DGCR8, KIAA1191, PEX13, MTCH1, GRK7, SOX4, BARX2, CALCOCO2, MAP1LC3B, SLC67A2, SLC38A1, H2BC11, ALDOA, AANAT, SLFN5, TGIF2LY, RTL10, GSTM5, DDX19A, N4BP2, CASP6, KBTBD12, PDK1, NIFK, EXO5, ANKRD6, RGPD6, RRS1, FAHD2A, KCNK5, POU4F2, HIP1, ZNHIT6, MSI2, MRGBP, CD38, FSD2, GPR156, ATP5MF-PTCD1, EIF4E, ACHE, NOVA2, KLHL27, MAGOHB, TAF8, ZNF669, SPEN, PSPH, NPFFR1, BSG, SDHAF1, CORO7, VPS18, DUSP1, RSBN1L, FIS1, ACO2, SGPP2, WRN, PIGV, RBM14, ZC3H12A, VEZT, KLF9, NFATC2IP, KARS1, GRK2, MAP6D1, KCNJ3, ANGPTL3, ALDH7A1, COA4, SHOX, TLR7, EIF4EBP2, BCDIN3D, DESI1, CREBRF, ZNF581, BMP3, SLC8A1, ADD2, CRP, BFAR, C20orf144, UNKL, ICAM4, IRAK1BP1, DSG2, ZBTB8A, MTMR10, SLC12A8, POLA2, CEP78, CKS1B, NOS1, FIG4, ZNF701, SORCS2, SEC31B, REPS1, CAPN7, MAVS, ACO1, IFIT3, LRCH3, UTP25, SPEM1, PARVA, RFFL, HOXB2, ZBP1, ZNF662, SYNPO2L, RSAD2, SP110, PLEKHG2, UQCC3, CRPPA, RASA4, FGF2, RNF121, YEATS2, ZFPM1, CPNE5, MCTS1, MFRP, PTPN4, FN3KRP, ARL17B, GABPB2, TMEM134, DNAAF9, TSPYL1, RNF19B, TMOD2, HARBI1, UQCR11, PRELP, YAE1, RRP36, MBTPS1, TMEM107, MAP3K13, ID3, KCNMB4, SEMA6D, SUMO2, C17orf75, TRAPPC6A, MB, HSPA12B, RPL37A, SORBS1, POGLUT3, HINT3, TNFAIP8, CD37, NECTIN2, ACOX1, RAB36, UBXN7, UBALD1, ART4, SLC35D4, KCNA7, XIAP, NUDT8, TNFRSF13C, ZNF180, ICOSLG, MSRB3, KAZALD1, HIPK4, F10, RESF1, THG1L, EMC8, NACC2, GDF5, APEX2, WDR70, TMC5, CDKN1A, STAR, FAM216A, EVC, GJC1, CYB5D2, DBN1, TRAT1, GFRA4, RPL31, SEMA4F, SLC24A4, ZNF526, TRPV2, CD33, ABCF2, COPA, SPTLC2, TSPAN14, NAIF1, PEX5L, ACER3, LYRM7, MIMS2, TMEM192, MSANTD4, LPP, SACK1A, CBX2, TMEM229A, CYB561D1, NFIX, RHBDD1, UBA5, EMC2, AKR7A2, CHST15, BOD1, CENPI, RBBP4, UGGT2, INTS7, MRPL30, ONECUT3, RAB8A, HUNK, COQ7, SLC28A2, RDH13, CISH, CYP20A1, FAM151B, ARHGAP29, UBE3B, TSLIG2, MAGEB10, METTL2B, HCFC2, STK40, ALKBH4, MDGA1, NDUFV3, ZNF639, WDR45B, RAB10, CTDSPL2, ASPN, SOCS6, ASXL2, ABCB11, RNASEH2C, SMIM12, OSBPL10, CDC40, SMNDC1, MINDY1, TCIRG1, TONSL, TMEM69, PIK3AP1, TTC13, TRNP1, H3C7, FAM241A, LDLRAD2, EMC10, IFNAR1, IFNAR2, TTL, SACK1H, WDR12, GYG2, HSPBP1, FPGS, SYT6, DOCK7, PLCE1, ARHGDIA, ASB16, PRRT2, SLC16A12, SLC38A9, NCF1, KCNE5, RASA3, PIP5K1C, FN3K, ZNF326
Column: mmc4.xls-miR-483-5p-hsa-miR-483-5p
Caption: miRNA transcriptome in dystrophic muscles (differential miRNA expression data are described in full in **Data S1**)  Data S3. Target Predictions for Novel miRNAs

Genes (163): RNF24, ZNF292, SH2D5, RCHY1, PIWIL1, GUCY1B1, FTCD, STON2, GLP2R, HIVEP2, G6PC3, UQCC1, CNOT7, NUDT13, PELI3, ACBD5, COLQ, H3-3B, BMP8B, STOX2, TTC13, RAB10, GABBR1, LUC7L, SHISAL1, TET3, NPLOC4, FAT2, MFN1, WDR44, CLSTN2, NR6A1, MYH9, ZBTB7B, SMARCD1, NDOR1, SON, CANX, ADGRL2, NEURL1B, ATP2C1, SRSF1, ACER3, HOMER1, BAHD1, RIOK3, SURF4, IPO7, OGT, ANKRD13A, PHF20L1, ZNF446, PDGFB, FRS2, GAN, HYCC2, ANKFY1, MFAP3L, DCAF12, NMUR1, ZBTB26, SHC3, SLC6A8, FAM117B, AIFM1, U2AF2, CAMK2N2, RAN, SATB1, KIF21B, PLEKHM3, AMN, TMEM250, TNPO2, KPNA4, KSR1, GDNF, SOX3, TMEM178B, AHR, ERBB4, NAALADL2, STK40, ZNF226, BAZ2B, CEP85, GANAB, NEK9, SPRYD4, BMP8A, RALGPS2, B4GALT5, TIMELESS, INO80, MITF, FMNL3, RAB5B, NFATC2IP, MLLT6, DDX6, MED1, GINM1, MAP3K9, NKIRAS2, CCNT1, ZZEF1, VEZF1, XPO1, MXD4, IGF1, PAQR3, ZDHHC5, ZNFX1, CREBL2, USP46, PDP2, WDR82, USP24, LCMT2, TSPOAP1, RNF4, KPNB1, DCT, CALCOCO1, FOSL2, HIC2, PEX19, PSMB9, HNRNPA0, ATP8A2, DIXDC1, DCTN3, TSPYL4, VPS4A, ENTPD1, PRUNE2, ASH2L, MAPKAPK2, ZBTB38, ZBTB4, TPD52, RPE, PATZ1, FADS6, MYO1C, UBN2, LEPROTL1, KLF7, AFF1, P2RY2, MAP2K6, BAG1, EXOC7, PGAM1, CAMK2G, HELLS, MDM4, CNOT6L, CDH4, ZNF740, HHIP, NRG2, TEAD2
Column: mmc4.xls-miR-483-3p_2-hsa-miR-483-3p_2
Caption: miRNA transcriptome in dystrophic muscles (differential miRNA expression data are described in full in **Data S1**)  Data S3. Target Predictions for Novel miRNAs

Genes (134): AFF1, AGPAT4, ZNF226, CLCN6, FRMPD4, TAL1, XYLT1, TYRO3, EXOC7, FGFR2, ZBTB4, ZCCHC24, AHR, PMEPA1, DDX6, ETV3, VPS54, SPTSSA, FBXO28, FRRS1L, ZNF446, NRG1, SEC14L2, CAPRIN1, MLLT1, DCTN3, NCBP3, HNRNPR, MSL2, ZZEF1, HNRNPA3, TSPAN3, TNPO3, ABCA9, TGIF2LY, TIFAB, SHB, DBN1, SLC6A6, BBC3, NUP62CL, CNIH2, UPF3B, CTNNB1, CHSY3, POLR2F, TNPO2, CCDC85C, RNF32, KCMF1, S100A2, ACOT13, AAK1, ROBO2, ZBTB12, CDK20, PIP4K2C, XPO1, DYRK2, GDF11, RAB15, DCANP1, KLF7, UQCRQ, SRGAP1, U2AF2, RAMP2, KRAS, RTF2, CNOT7, ATXN1, GPC2, GAP43, TENM3, HM13, STEEP1, ITPRIPL1, HOMEZ, SS18L2, DAD1, MDM4, MTMR3, MYO18A, PLXND1, NHP2, STK40, LRRC8C, PEG10, NDOR1, NPFFR1, RAB6B, IQSEC2, LUC7L, TPM3, ISM2, SLC18A1, RNF24, ZNF449, HELLS, VPS53, NRGN, RPE, HSH2D, VSIG4, SDF4, AEBP2, PRXL2C, IER5, LCMT2, DIP2B, RCAN2, CDK4, RAB10, MRPL17, RGS9BP, CTDSPL2, QSOX1, CPD, SEMA3A, STAT1, RPS24, SMARCD1, RTL5, TP73, ROCK1, SHC3, SMC1A, MEX3C, COLQ, CYP3A5, PAM, FOSL2, KRT77, PCBD2
Column: mmc4.xls-miR-483-3p_1-hsa-miR-483-3p_1
Caption: miRNA transcriptome in dystrophic muscles (differential miRNA expression data are described in full in **Data S1**)  Data S3. Target Predictions for Novel miRNAs

Paper: PMC6140421
